Paper: PMC11614898
Gene lists read by software from the paper's tables and supplementary files (Rummagene). Names were converted to human gene symbols, whatever the organism studied; row order is not kept.

Column: 41598_2024_Article_81133.nxml-Table_3-Fun
Genes (10): ATP5PF, F10, F11, F12, F2, F3, F5, F7, F8, F9
